Paper: PMC11464119 (part 2 of 3)
Gene lists read by software from the paper's tables and supplementary files (Rummagene). Names were converted to human gene symbols, whatever the organism studied; row order is not kept.

Column: ACEL-23-e14264-s001.xlsx-Table_S7-Unnamed_1
Genes (1560): AAR2, AATF, ABHD5, ABL1, ABRAXAS2, ACAA2, ACACA, ACADS, ACKR3, ACO1, ACO2, ACOX1, ACP3, ACSL3, ACSL4, ACTG2, ACTR1A, ACTR3, ACTR8, ACTRT3, ACVR1, ADAMTS8, ADAMTSL4, ADGRA3, ADGRG2, ADGRG4, ADH5, ADIPOR2, ADNP, ADO, ADRA1A, ADRA1D, ADSL, ADSS2, AFF1, AFG2B, AFG3L2, AFTPH, AGAP1, AGPAT3, AHSG, AIDA, AIF1L, AIFM2, AIMP2, AIRIM, AKAP1, AKAP10, AKAP12, AKAP6, ALAS1, ALDH9A1, ALDOB, ALKAL2, ALMS1, AMD1, AMER1, AMOTL1, AMPH, ANAPC1, ANGPTL1, ANKEF1, ANKRD17, ANKRD27, ANKRD33B, ANKRD40, ANKRD46, ANP32B, AP1M2, AP2M1, AP3B1, AP3M1, APC, APCDD1, APCS, APEX1, APOC3, AQP2, ARCN1, ARFGEF1, ARHGAP11A, ARHGAP35, ARHGAP5, ARHGEF12, ARID1A, ARMC1, ARMH3, ARNT, ASB7, ASB8, ASH1L, ASNSD1, ASXL2, ATF4, ATF6, ATG16L1, ATG9A, ATL2, ATMIN, ATP1A2, ATP2A2, ATP4B, ATP5PF, ATXN1L, ATXN7L3, AXL, AZIN1, BABAM2, BAG1, BAG5, BAHD1, BASP1, BAZ1B, BAZ2B, BBOF1, BCL2L13, BCL2L2, BCL7B, BCL9, BECN1, BEND3, BFAR, BICD2, BICRAL, BIRC2, BIRC6, BLMH, BLOC1S3, BLTP2, BLTP3B, BMS1, BMX, BNC1, BOK, BRAP, BRCC3, BRD10, BRD3, BRPF1, BRPF3, BSND, BTBD1, BTBD10, BTBD3, BTBD7, BTLA, BTN2A1, BUD13, C14orf119, C17orf100, C1orf50, C3orf70, C5orf22, C6orf47, C8G, C8orf88, CAB39, CALCA, CALU, CAMK2B, CAMK2N1, CAMKMT, CAMP, CAMSAP1, CAMTA1, CAPRIN1, CASC3, CASQ1, CAST, CATSPERB, CBLIF, CBLL1, CBX3, CCDC169, CCDC174, CCDC25, CCDC43, CCDC47, CCDC6, CCDC69, CCDC91, CCL7, CCNE1, CCSER2, CCT2, CCT4, CCT6A, CDADC1, CDC23, CDC25A, CDC27, CDC42BPB, CDC42EP2, CDC5L, CDC73, CDK14, CDK8, CDKN2AIP, CDV3, CDYL, CEACAM5, CEBPZ, CELF2, CENPN, CEP104, CEP295, CEP63, CEP76, CERS2, CFAP58, CFAP61, CHAC2, CHAMP1, CHCHD3, CHD4, CHD8, CHEK1, CHMP7, CHP1, CHTF8, CHUK, CIAPIN1, CIMIP2C, CIPC, CLDN12, CLDND1, CLIC4, CLIP1, CLMP, CLP1, CLPX, CMC2, CMPK1, CNIH1, CNIH4, CNOT1, CNOT10, CNOT11, CNOT4, CNOT6, CNR1, CNST, COA7, COA8, COCH, COL4A1, COP1, COPS2, COPS3, COPS5, CORO1C, COX10, CPSF2, CPSF3, CRCP, CREB5, CREBBP, CRK, CRKL, CRLS1, CRNKL1, CRP, CRTC3, CRYBG3, CRYGN, CS, CSDE1, CSMD2, CSNK1A1, CSNK2A1, CSNK2A2, CSRNP2, CSTF1, CTCF, CTDSP2, CTH, CTNNAL1, CTTNBP2NL, CTXN1, CUL1, CUL2, CUL3, CUL4B, CWC22, CYB5B, CYP2R1, DAAM1, DAAM2, DARS1, DAXX, DBT, DCAF10, DCAF12, DCAF6, DCAF7, DCLRE1B, DCP1A, DCTN5, DCUN1D5, DDX20, DDX23, DDX50, DDX52, DEDD, DENND4A, DENND5A, DENR, DERL1, DHTKD1, DHX29, DHX32, DHX33, DHX36, DHX40, DHX8, DIMT1, DIPK1A, DIPK2A, DLAT, DLD, DLG1, DLG5, DLST, DMAC2, DNAAF2, DNAJA2, DNAJC15, DNAJC21, DNAJC24, DNM1L, DNTTIP2, DOCK1, DOCK11, DPF2, DPH3, DRC11, DRG1, DSTYK, DUSP14, DYM, DYNC1H1, DYNC1LI2, DYRK1A, DYRK1B, E2F1, E2F6, ECD, ECEL1, ECPAS, EFL1, EFNB2, EGFR, EIF1AY, EIF2AK1, EIF2S1, EIF2S2, EIF2S3B, EIF3A, EIF3J, EIF4A3, EIF4E2, EIF4G2, EIF5, EIF5AL1, ELAVL1, ELMOD1, ELOA, ELP3, EML2, ENOX1, ENPP2, ENTPD1, ENY2, EP300, EPAS1, EPC2, EPM2A, EPPK1, ERBIN, ERC1, ERGIC2, ERI1, ESCO1, ESD, ESF1, ESS2, ETF1, ETFA, EXOC5, EXTL3, FAF1, FAIM, FAM120A, FAM13B, FAM13C, FAM193A, FAM20B, FAM216A, FAM222B, FAM43B, FAM53C, FASTKD2, FBH1, FBXL4, FBXL5, FBXO16, FBXO21, FBXO28, FBXO30, FBXO34, FBXO38, FBXO45, FBXO46, FBXO5, FBXW2, FDX1, FECH, FEM1B, FERMT2, FGA, FGB, FGF16, FGF2, FGFBP1, FH, FHIP1B, FHL3, FILIP1, FLNC, FNDC3A, FNDC3B, FNIP2, FOXJ2, FOXN3, FOXP1, FRMPD3, FXR2, FYTTD1, FZD3, G3BP2, GAREM1, GARNL3, GBE1, GCLC, GDE1, GDF11, GDI2, GEMIN5, GFM1, GID4, GJA5, GKN2, GLRX3, GLRX5, GLT1D1, GLUD1, GLUD2, GLYR1, GMEB1, GNAI3, GNE, GNPNAT1, GNPTAB, GOLGA4, GOLGA7, GOLPH3, GOSR1, GPAM, GPATCH11, GPBP1, GPBP1L1, GPHN, GPN1, GPR161, GPRC5A, GPRC5D, GRIK4, GRK6, GRPEL1, GRSF1, GSK3A, GSPT1, GTF2E2, GTF2H1, GTF3C4, GTF3C6, GTPBP8, GUCD1, GYG1, GYG2, H2AZ2, H4C11, HADHA, HADHB, HAPSTR1, HAS2, HAT1, HBP1, HBS1L, HCCS, HDAC2, HEBP2, HECTD1, HERC2, HERPUD2, HINT3, HIPK1, HIPK3, HIVEP2, HMCES, HMGN4, HNRNPF, HOMER2, HOMEZ, HOXA4, HOXA5, HOXA6, HOXB2, HOXB3, HOXB4, HOXB6, HOXB7, HOXD8, HPR, HR, HRG, HRH1, HS3ST2, HSPA4, HTR4, HUWE1, HYLS1, ICE1, IDH3A, IFNAR1, IFT54, IGSF3, IK, IL17RB, IL36A, ILRUN, IMMT, ING2, INHBA, INO80, INTS12, INTS13, INTS14, INTS15, IP6K1, IPO5, IPO7, IPO8, IPO9, IQGAP1, IRF2, IRS1, ISCA1, ISG20L2, ITGA9, ITGB1BP2, ITGB3, ITPK1, ITPR1, IWS1, JADE3, JAGN1, JAK1, JCAD, JMY, JPH1, KANK2, KANSL2, KANSL3, KARS1, KAT7, KBTBD4, KCMF1, KCNB2, KCNJ8, KCNK17, KCNK3, KCTD21, KCTD3, KDM2A, KDM3B, KDSR, KGD4, KIAA0040, KIF16B, KIF1B, KIF2A, KIF3B, KIF5B, KIFBP, KIRREL1, KLF13, KLF17, KLF3, KLF7, KLHDC10, KLHL15, KLHL2, KLHL20, KLHL21, KLHL23, KLHL42, KLHL8, KLK10, KLK8, KMT2C, KMT2E, KMT5B, KNG1, KPNA1, KPNA2, KPNA3, KPNA4, KPNB1, KRT6C, KRT9, LAMA4, LAMC1, LAMC3, LARP1, LARP6, LATS1, LCORL, LDHB, LDOC1, LGI3, LGR4, LHFPL2, LIG4, LINS1, LIPF, LLPH, LMBR1, LMCD1, LMO2, LPAR1, LPGAT1, LPP, LRCH1, LRIG1, LRP12, LRP2, LRPPRC, LRR1, LRRC10B, LRRC3, LRRC42, LRRC59, LRRC61, LRRC8A, LRRFIP1, LSM12, LSR, LYPD2, LYRM2, MACROH2A2, MAGI1, MAGI3, MAIP1, MAN1A2, MAP1B, MAP2K3, MAP3K20, MAP3K3, MAP3K5, MAP6, MAP7, MAP7D1, MAPK4, MAPKAP1, MAPRE1, MAPT, MARF1, MARK1, MARS2, MATCAP2, MB21D2, MBD5, MBTPS1, MCM3, MCMBP, MCUR1, MDH2, ME2, MED1, MED17, MED20, MED21, MED8, MEGF9, MEIS2, METAP1, METAP2, METTL2A, MEX3A, MEX3C, MFAP1, MFHAS1, MFN2, MFSD6, MGA, MICALL1, MIEF1, MIMS2, MIPEP, MKKS, MKRN1, MKRN2, MLX, MLXIP, MLYCD, MMAA, MMADHC, MMGT1, MMP28, MOCS3, MON1B, MORC2, MPHOSPH10, MRFAP1L2, MRM3, MRPL15, MRPL3, MRPL30, MRPL33, MRPL35, MRPL36, MRPL39, MRPL44, MRPS10, MRPS17, MRPS2, MRPS22, MRPS30, MRPS35, MSANTD4, MSANTD7, MSH6, MSL2, MSMB, MSRB1, MTCH2, MTCL2, MTERF3, MTF1, MTFR1, MTHFD1L, MTHFS, MTMR10, MTMR12, MTMR2, MTMR6, MTMR9, MTNAP1, MTOR, MTRES1, MTRF1L, MTRR, MTUS1, MUC16, MUC6, MUSTN1, MYCBP, MYH14, MYLK, MYLK2, MYNN, MYO9A, MYRFL, NAA15, NAA20, NAA30, NACC2, NAF1, NARS1, NATD1, NCBP2, NCOA3, NCOA4, NCOA5, NCOA6, NCOR1, NDUFA6, NDUFAF4, NDUFV2, NDUFV3, NECTIN1, NECTIN3, NFATC3, NFE2L2, NFIA, NFKB1, NFYB, NGLY1, NIBAN1, NIFK, NIN, NIP7, NIPA1, NIPA2, NKAPD1, NKIRAS2, NKX6-1, NMT1, NNT, NOA1, NOB1, NOL10, NOL11, NOLC1, NOP14, NOP9, NPPC, NPTXR, NR2C2AP, NRBP1, NRIP1, NSD1, NSDHL, NSF, NSMAF, NSRP1, NTAQ1, NTN1, NTN4, NUB1, NUDT10, NUDT11, NUDT15, NUFIP1, NUP214, NUP88, NXN, OCRL, ODC1, OGDH, OGFOD1, OLA1, OLFM4, OPA1, ORC5, ORM1, ORM2, OSBP, OSBPL11, OSBPL6, OSR1, OTUD4, OXCT1, PA2G4, PABIR1, PABPC1, PABPC4, PACSIN2, PAICS, PAIP1, PAIP2, PAK2, PALB2, PALLD, PALS1, PANK3, PARL, PARP1, PARS2, PARVA, PATL1, PAXIP1, PBDC1, PBRM1, PCBP3, PCCA, PCGF6, PCK1, PCM1, PCMT1, PDCD7, PDE4D, PDZD2, PDZD8, PEX13, PEX5, PFDN2, PGA3, PGBD2, PGM5, PHACTR1, PHAX, PHF12, PHF23, PHKA1, PI15, PI3, PIGM, PIK3CA, PIK3R4, PIP5K1C, PITPNA, PITPNB, PITPNC1, PITRM1, PITX1, PKP4, PLAA, PLAGL2, PLCB1, PLD1, PLEKHB2, PLG, PLP2, PLPP3, PLRG1, PNPLA8, PNRC2, POLA1, POLD3, POLE3, POLR1B, POLR1C, POLR1D, POLR1H, POLR2B, POLR2D, POLR3C, POMC, POMK, POP1, POPDC1, POTEF, PPARA, PPFIA3, PPIF, PPM1B, PPM1D, PPM1G, PPP1CC, PPP1R11, PPP1R14C, PPP1R1A, PPP1R2, PPP1R3D, PPP1R8, PPP1R9A, PPP2CA, PPP2R2A, PPP2R3A, PPP4R1, PPP4R3B, PPP6C, PRCC, PRDM4, PRDX3, PRDX6, PRELID3B, PREP, PRKAB2, PRKACA, PRKAG2, PRKAR2A, PRKCB, PRKRA, PRMT5, PRPF18, PRPF4, PRR3, PRUNE1, PRUNE2, PSKH1, PSMA2, PSMD11, PSMD12, PSMD4, PSMD5, PSMD7, PSME3, PTP4A2, PTPN11, PTPRR, PUDP, PUM2, PUS3, PWP1, PYROXD1, QRFP, R3HCC1L, RAB10, RAB11A, RAB23, RAB27A, RAB30, RAB3GAP1, RAB3IP, RAB5A, RAB6A, RAB7A, RABEP1, RAC1, RACGAP1, RAD1, RAD21, RAD23B, RAE1, RAF1, RALBP1, RALGAPB, RAN, RAP1A, RARB, RASL10B, RASSF3, RASSF8, RB1CC1, RBBP5, RBBP8, RBBP9, RBM18, RBM8A, RBMXL1, RBP1, RCL1, RDH10, RDH14, REST, REXO2, RFFL, RFWD3, RGP1, RGS2, RHBDD1, RHCG, RHEB, RHPN2, RIC8B, RIMOC1, RIMS3, RIOK2, RIOX1, RIOX2, RIPK1, RMC1, RMND1, RMND5A, RNF10, RNF14, RNF169, RNF19B, RNF20, RNF34, RNF38, RNF6, RNF8, RP2, RPA1, RPL7L1, RPP38, RPRD2, RPS6KA3, RPS6KB1, RPUSD4, RRAS2, RRM1, RRS1, RSF1, RSPRY1, RTL1, RTL6, RTN3, RTN4, RUNDC1, RWDD4, RXYLT1, S1PR4, SACS, SAP130, SAP18, SARNP, SART3, SASH1, SBF2, SBNO1, SCAP, SCML2, SCUBE3, SCYL2, SCYL3, SDAD1, SDCBP, SEC23A, SEC23IP, SEC24A, SEC24C, SELENBP1, SELENOT, SELP, SEMA6D, SENP1, SEPHS2, SEPTIN10, SERBP1, SERPINA3, SERPINB1, SERPINB13, SERTM2, SET, SETD2, SETD3, SETD7, SETDB1, SETSIP, SF3A1, SF3B3, SGMS1, SGMS2, SGPP1, SH3BP5L, SH3GL3, SH3GLB1, SH3PXD2A, SH3RF1, SHC2, SHOC2, SHROOM3, SIAH2, SIK3, SIN3A, SIRAL1, SIRT1, SIX2, SLAIN2, SLC12A1, SLC16A1, SLC16A7, SLC25A12, SLC25A18, SLC25A23, SLC25A3, SLC25A33, SLC25A5, SLC29A4, SLC35C1, SLC35D2, SLC41A1, SLC44A5, SLC67A2, SLC6A17, SLC6A4, SLC8A2, SLC9A2, SLK, SMAD1, SMAD4, SMAP1, SMARCA2, SMARCC1, SMC1A, SMC3, SMG1, SMG6, SMG8, SMIM10L1, SMIM13, SMNDC1, SMS, SMURF2, SNAP29, SNW1, SNX11, SNX12, SNX19, SNX2, SNX29, SNX4, SOBP, SOCS6, SOHLH2, SORBS1, SOS2, SP1, SP5, SPART, SPATA2, SPECC1L, SPIRE1, SPRR1A, SPRR1B, SPRR2A, SPRR2B, SPRR2D, SPRR2G, SPRR3, SPRTN, SPSB4, SPTY2D1, SQOR, SRL, SRP68, SRP72, SRPX, SRRD, SRSF3, SSRP1, SSTR1, STAG1, STARD13, STARD7, STAU1, STK26, STK40, STMN1, STRAP, STRBP, STRN3, STS, STX12, SUPT16H, SUSD4, SVIL, SYNC, SYNCRIP, SYNJ2BP, SYNM, SYPL2, TACSTD2, TADA2A, TAF13, TAF2, TAF3, TAF4B, TAF5, TAF5L, TAF8, TANC2, TAPT1, TARS1, TATDN2, TBC1D1, TBC1D14, TBC1D25, TBCCD1, TBX1, TBX18, TC2N, TCAP, TCF20, TCFL5, TCP1, TDP1, TDP2, TDRKH, TEAD2, TECPR2, TENM2, TENT4B, TENT5A, TES, TEX10, TFB2M, TGFBRAP1, TGM2, TGM3, TGOLN2, TGS1, THG1L, TIGAR, TIMM17A, TIMM21, TIMM22, TIMM23, TINF2, TIPRL, TIRAP, TLE1, TLK2, TLNRD1, TM9SF3, TMEM11, TMEM131, TMEM18, TMEM183A, TMEM184C, TMEM186, TMEM252, TMEM268, TMEM39B, TMEM52, TMEM61, TMOD1, TMPPE, TMPRSS11B, TMPRSS11D, TNC, TNPO3, TNS1, TOGARAM1, TOMM70, TOP1, TOP2B, TOPORS, TOR1A, TOR1B, TOX2, TOX4, TP53BP2, TP53INP2, TP53RK, TPRKB, TPX2, TRAK2, TRAPPC11, TRARG1, TRHDE, TRIM24, TRIM37, TRIM59, TRIP12, TSFM, TSR1, TTC1, TTC23, TTF1, TTI1, TTI2, TUBB2B, TUFT1, TWF1, TWNK, TXNL1, TXNL4B, TYW2, TYW3, UBAP1, UBAP2, UBE2A, UBE2D1, UBE2G1, UBE2L3, UBE2Q2, UBE2R2, UBE2T, UBE2V1, UBE3A, UBE3B, UBE3C, UBE4A, UBN1, UBP1, UBQLN1, UBXN2A, UBXN2B, UCHL5, UGP2, UIMC1, ULBP3, UMPS, UPF2, URB2, URI1, USF3, USH1C, USP1, USP10, USP12, USP13, USP19, USP25, USP27X, USP28, USP32, USP34, USP37, USP38, USP39, USP44, USP54, USP8, USP9X, UTP11, UTP25, UTP4, UTS2R, VAMP7, VANGL1, VANGL2, VAPB, VCF1, VDAC1, VDAC2, VEZT, VIRMA, VKORC1L1, VPS11, VPS13D, VPS26C, VPS29, VPS37A, VTA1, VTI1B, WAC, WAPL, WBP11, WBP1L, WDCP, WDR20, WDR3, WDR43, WDR44, WDR47, WDR53, WDR82, WDR86, WDR89, WDTC1, WIPF1, WIPI2, WNK1, WNT3, WNT5B, WSB2, WWP1, WWTR1, XPNPEP1, XPOT, XRCC5, XYLT1, YARS2, YBX1, YES1, YME1L1, YWHAB, YWHAE, YWHAG, YWHAH, YWHAZ, YY1, YY1AP1, ZBED4, ZBED6, ZBTB11, ZBTB2, ZBTB24, ZBTB3, ZBTB34, ZBTB38, ZBTB39, ZBTB49, ZBTB7A, ZC3H10, ZC3H12C, ZC3H13, ZCCHC24, ZEB1, ZEB2, ZFAND1, ZFAND3, ZFAND4, ZFP1, ZFP69B, ZFP82, ZFP91, ZFP92, ZFR, ZFX, ZFY, ZFYVE1, ZFYVE9, ZKSCAN5, ZMYND11, ZNF112, ZNF134, ZNF146, ZNF16, ZNF17, ZNF180, ZNF184, ZNF185, ZNF189, ZNF2, ZNF200, ZNF202, ZNF212, ZNF221, ZNF225, ZNF229, ZNF230, ZNF234, ZNF235, ZNF28, ZNF280B, ZNF282, ZNF317, ZNF329, ZNF350, ZNF354A, ZNF398, ZNF41, ZNF410, ZNF416, ZNF420, ZNF426, ZNF443, ZNF45, ZNF468, ZNF473, ZNF48, ZNF502, ZNF510, ZNF518B, ZNF544, ZNF549, ZNF551, ZNF556, ZNF561, ZNF565, ZNF567, ZNF569, ZNF57, ZNF570, ZNF582, ZNF584, ZNF613, ZNF614, ZNF615, ZNF619, ZNF620, ZNF623, ZNF644, ZNF649, ZNF697, ZNF71, ZNF713, ZNF749, ZNF777, ZNF778, ZNF786, ZNF790, ZNF799, ZNF829, ZNF830, ZNF845, ZNF879, ZNF892, ZNRF3, ZPLD1, ZPR1, ZRANB1, ZSCAN12, ZSCAN20, ZSCAN21, ZSCAN22, ZSCAN31, ZSCAN32, ZW10, ZXDB, ZYG11B, ZYX

Column: ACEL-23-e14264-s001.xlsx-Table_S7-Unnamed_2
Genes (1520): AACS, AADACL4, ABCB5, ABCC2, ABCD2, ABHD17B, ABLIM3, ABO, ACACB, ACAD10, ACAD11, ACADS, ACAP1, ACCS, ACE2, ACHE, ACKR2, ACSS2, ACTMAP, ACTN3, ACTR5, ACVR1C, ACVRL1, ADAD2, ADAM11, ADAMTS13, ADAMTS17, ADAMTSL2, ADAT2, ADCK5, ADCY2, ADGRB3, ADGRG5, ADGRG6, ADGRL1, ADH1C, ADM, ADM2, ADM5, ADORA1, ADRA2A, ADRB2, ADSS1, ADTRP, AEN, AGAP5, AGAP6, AGBL3, AGER, AGPAT2, AGTR1, AICDA, AIF1, AIM2, AKAP7, AKR1C1, AKR1E2, AKR7A3, ALAS2, ALG6, ALK, ALS2CL, AMPD3, AMT, ANAPC2, ANGPTL8, ANKLE2, ANKRD13D, ANKRD23, ANKRD26, ANKRD29, ANKS1A, ANO3, ANO9, ANPEP, ANTXRL, AP3B2, APBA2, APBB3, APCDD1, APH1B, APOA5, APOBEC3H, APOC1, APOL5, APPL2, AQP11, AQP7, AQP7B, ARAP1, ARAP2, ARFGAP1, ARGLU1, ARHGAP19, ARHGAP20, ARHGAP22, ARHGAP28, ARHGAP45, ARHGAP6, ARHGDIB, ARHGEF1, ARHGEF28, ARHGEF5, ARL4A, ARL4C, ARL9, ARMC12, ARPC1B, ARRDC1, ARRDC2, ARRDC5, ART4, ASIC3, ASPRV1, ATAD3B, ATAD5, ATAT1, ATG12, ATG13, ATP13A1, ATP6V0A2, ATP6V0B, ATP6V1B1, AXIN2, AZGP1, B3GAT3, B3GNT5, B4GALNT1, B4GALT7, BAIAP2L1, BAIAP2L2, BAIAP3, BATF2, BATF3, BAX, BCAN, BCL11B, BEGAIN, BEST1, BEST4, BHLHE22, BLID, BLK, BMP3, BMP7, BMP8A, BMP8B, BMPR1B, BRINP1, BTBD19, BTN3A1, BTNL9, C10orf71, C11orf21, C12orf60, C12orf71, C17orf107, C19orf18, C19orf67, C1QB, C1QTNF5, C1QTNF9B, C1orf159, C1orf226, C20orf203, C20orf204, C2orf92, C3orf52, C4BPA, C5AR2, C6orf52, C8orf34, CA12, CA13, CACNA1I, CACNB2, CAD, CADM4, CADPS2, CALB2, CALN1, CAPN12, CAPN14, CAPN3, CAPNS2, CARD11, CARD9, CARMIL2, CARTPT, CATIP, CATSPER2, CATSPERQ, CBLN1, CBR4, CCBE1, CCDC125, CCDC14, CCDC146, CCDC154, CCDC17, CCDC178, CCDC183, CCDC188, CCDC40, CCDC57, CCDC68, CCDC78, CCDC81, CCDC85A, CCDC92B, CCER2, CCL13, CCL14, CCL16, CCL18, CCL26, CCL28, CCL5, CCNB1, CCND3, CCNI2, CCNL2, CCR4, CD163L1, CD1D, CD2, CD209, CD226, CD244, CD247, CD274, CD37, CD38, CD3E, CD40LG, CD48, CD5, CD6, CD69, CD72, CD8A, CD96, CDC25B, CDC37, CDCA3, CDCP2, CDH24, CDH3, CDK1, CDK10, CDK3, CDK5RAP1, CDKL4, CDKN3, CDNF, CDO1, CEBPA, CELF6, CEMIP2, CENATAC, CENPH, CENPK, CENPM, CENPT, CENPV, CENPW, CEP131, CEP152, CEP290, CEP295NL, CEP44, CES3, CES4A, CETP, CFAP221, CFAP43, CGREF1, CHI3L1, CHKB, CIBAR1, CIDEA, CIRBP, CIROZ, CITED2, CLBA1, CLDN19, CLDN7, CLEC1A, CLEC2D, CLEC3B, CLEC4G, CLIC5, CLK2, CLMN, CLN6, CMTM3, CMTR1, CNDP1, CNGA1, CNIH2, CNTFR, CNTN2, CNTNAP3, COA1, COL11A1, COL11A2, COL2A1, COMP, COQ8B, CORO1A, CORO2B, CORO6, CORO7, COTL1, COX19, COX6B2, CPA3, CPLX1, CPM, CPNE7, CPOX, CPT1B, CRACR2B, CRELD2, CRYBG1, CRYGS, CSAD, CSF1, CST7, CTLA4, CTRL, CTSB, CTSC, CWC25, CWF19L1, CXCR4, CXXC4, CYB5R2, CYP19A1, CYP26A1, CYP26B1, CYP3A5, CYP4A11, CYP4F12, CYSLTR1, CYTH1, D2HGDH, DACH2, DBX2, DCAF12L1, DCAF12L2, DCAF4L1, DCBLD1, DCD, DCLK3, DCST1, DCST2, DCUN1D2, DDB2, DDIT4L, DDTL, DDX17, DDX51, DDX55, DEAF1, DEF6, DEFB124, DENND1C, DENND2D, DENND6B, DEPP1, DERL3, DFFB, DGAT2, DGCR6, DGKA, DGKG, DHRS2, DHX35, DIPK1B, DKK1, DLEC1, DLGAP2, DLGAP3, DLX5, DLX6, DNAH1, DNAH11, DNAH17, DNAH2, DNAH3, DNAI3, DNAI4, DNAJB13, DNAJB7, DNAJC5B, DNHD1, DNMT3B, DOC2A, DOLPP1, DONSON, DOT1L, DPEP1, DPP4, DQX1, DRC9, DRD4, DRICH1, DRP2, DTX1, DUOX1, DUS1L, DUSP2, DUSP4, DUSP6, DYNC1I1, DYNLT5, DZANK1, ECI1, EDA2R, EFHC1, EGFL8, EGLN3, EGR3, EIF2B5, EIPR1, ELAVL2, ELMO3, ELOVL6, ELOVL7, EMB, EME2, EML3, EN1, ENDOU, ENG, ENO3, ENTPD6, EOMES, EPHA1, EPHA2, EPHA3, EPHA4, EPHX4, ERCC1, EREG, ERICH6B, ERMARD, ESRRG, ETV7, EXD3, EXOG, EXOSC10, EXOSC9, EXPH5, EXTL1, EYA2, EYA4, EZH2, F2RL3, FAAH2, FADS1, FAM131C, FAM153A, FAM162B, FAM193B, FAM229A, FAM47E, FANCB, FAS, FASN, FBXL6, FBXO24, FBXO31, FBXO40, FBXO41, FBXO42, FBXW7, FCAR, FCGR3B, FCMR, FCN3, FCRL3, FCRL5, FCRL6, FCSK, FDXR, FES, FFAR4, FGD4, FGFBP2, FHIP2B, FKBP11, FKTN, FOLR1, FOXG1, FOXO1, FOXP3, FRMD3, FRMD8, FST, FTCD, FXYD5, FXYD7, FZD4, GABRA2, GABRE, GADL1, GAK, GAL, GALK1, GALNS, GALNT12, GALNT8, GAREM2, GATA1, GBGT1, GBP5, GCGR, GCNT7, GDF15, GEMIN4, GEMIN5, GFI1, GGT5, GGT7, GHDC, GIGYF1, GIPC3, GIPR, GJC3, GK5, GLDC, GLRX, GNB3, GNL3, GOLGA6L4, GOLGA7B, GOLGA8A, GPAM, GPAT3, GPC2, GPCPD1, GPD1, GPHRA, GPM6A, GPR17, GPR171, GPR173, GPR3, GPR37L1, GPR61, GPR88, GPRIN3, GPSM1, GPT, GRAMD1C, GRAP2, GRIA2, GRID2, GRIK3, GRIN2C, GRIN3B, GRIPAP1, GRK3, GRM2, GRP, GSAP, GSTCD, GTF2IRD2B, GTF3C5, GTSE1, GYPE, GZMA, GZMB, GZMK, H2BC5, H6PD, HAGHL, HAP1, HAUS5, HBA2, HBB, HCLS1, HDAC6, HDAC7, HELLS, HEMK1, HHIPL1, HILPDA, HIP1R, HK3, HKDC1, HLA-DOA, HLA-DOB, HLA-DQB1, HLA-DRA, HLA-DRB1, HLX, HMGB2, HMOX1, HNRNPA1L2, HPN, HRK, HS3ST3A1, HS3ST3B1, HSBP1L1, HSD17B3, HSH2D, HSPA5, HSPA6, HTRA4, HUS1B, HYDIN, ICA1L, ICAM3, ICAM5, IDUA, IFT122, IFT172, IFT80, IGFALS, IGFN1, IKBKB, IKZF1, IKZF3, IL15, IL18RAP, IL21R, IL23A, IL24, IL2RA, IL33R, IL6, IL7R, IMPG1, INF2, ING5, INHA, INPP5E, INSIG1, INTS11, IP6K3, IPCEF1, IQCC, IQCN, IRAK3, IRF3, IRF9, IRX2, IRX6, ITGAD, ITGB7, ITK, ITPKC, ITPRID1, JAK3, JAKMIP1, JAKMIP2, JCHAIN, KANSL3, KAT2A, KATNBL1, KCNAB3, KCNH2, KCNK12, KCNK15, KCNK2, KCNK5, KCNK6, KCNN2, KCNS2, KCNT1, KCNT2, KCTD13, KCTD16, KHDC1L, KHDC4, KHDRBS2, KIAA0408, KIF19, KIF21B, KIF25, KIR3DL2, KLB, KLHDC4, KLHDC7B, KLHL14, KLHL3, KLHL33, KLHL6, KLLN, KLRC2, KLRC3, KLRC4, KLRF1, KLRK1, KNTC1, KRT25, KRT79, KRT8, KRTAP5-10, KRTCAP3, KYNU, L3MBTL4, LAG3, LAMA1, LAMA3, LAX1, LBX2, LCAT, LCK, LCN12, LCTL, LDLRAP1, LEAP2, LEF1, LENG8, LEP, LGALS12, LGI4, LHX4, LIFR, LIMA1, LIME1, LIMK2, LIPN, LMLN, LMO3, LNX1, LOC102723475, LONRF1, LPAR6, LPCAT1, LPIN3, LRCH4, LRCOL1, LRIT3, LRP11, LRRC2, LRRC32, LRRC37A3, LRRC39, LRRC56, LRRC70, LRRIQ3, LRRK1, LRRN3, LTB4R, LTB4R2, LTF, LTK, LUC7L, LY9, LY96, LYPLA2, LZTR1, MAG, MAN2C1, MANF, MAP3K6, MAP4K1, MAP7D2, MAPDA, MAPK11, MAPK12, MAPK8IP2, MAPK8IP3, MARCHF1, MATCAP1, MATN3, MBD6, MC1R, MCEMP1, MCF2, MCF2L, MCOLN2, MDC1, MDM2, MEF2B, MEI1, MEPCE, MET, METTL17, METTL3, MFSD2A, MGAT5B, MID1, MIF, MIGA2, MLKL, MLPH, MLXIPL, MMP11, MMP3, MOCOS, MOGS, MOK, MORF4L2, MPP3, MPP4, MPZ, MRE11, MRNIP, MROH2B, MROH6, MS4A2, MS4A4E, MS4A6E, MS4A7, MSH4, MSH5, MSL3, MSS51, MST1, MSTO1, MT-ND2, MT1G, MTF2, MTFP1, MTG2, MTMR4, MUC1, MUTYH, MVD, MXD3, MYCBPAP, MYDGF, MYEOV, MYH15, MYH7B, MYL5, MYO15B, MYO19, MYO1G, MYO6, MYO7B, MYRF, MZB1, MZF1, NADSYN1, NARF, NAT9, NBPF6, NBPF9, NCAM1, NCKIPSD, NCMAP, NDOR1, NDRG2, NDST2, NEDD4L, NEDD9, NEIL1, NEU4, NEUROD2, NFKBID, NIBAN3, NICN1, NIPAL2, NIT2, NKAIN1, NKAIN2, NKD2, NKG7, NKTR, NKX6-2, NLRP1, NLRP12, NLRP6, NMB, NOC3L, NOTCH4, NOX4, NPAS4, NPFFR1, NPIPA6, NPIPB11, NPIPB4, NPIPB5, NPL, NPM2, NPPA, NPW, NRG2, NRG4, NRP2, NSMCE4A, NSUN6, NTN5, NUAK1, NUDT18, NUP107, NUP210L, NUTM2B, OCIAD2, ODAD2, ODAD4, ODF2L, OGT, OLFM2, OMG, OPCML, OPN4, OR2A7, ORC2, ORC6, ORMDL1, OSBPL10, OSBPL7, OSCAR, OTUB2, OVGP1, P2RX5, P2RY10, P2RY11, P2RY8, PABPC1L, PABPN1, PAN2, PAPLN, PAPPA2, PAPSS2, PARP10, PARP15, PARP3, PASK, PATL2, PAX6, PAXBP1, PBX4, PC, PCDH19, PCDH9, PCDHA10, PCDHA3, PCDHGA10, PCDHGA2, PCDHGC5, PCED1A, PCGF3, PDCD1, PDCD1LG2, PDE6C, PDE7B, PDGFB, PDIA4, PDZD7, PGAP3, PGGHG, PHF11, PHF21B, PHF6, PHLDA2, PHYKPL, PICK1, PIDD1, PIEZO1, PIGL, PIK3R6, PILRA, PILRB, PISD, PKD2L1, PKHD1L1, PKP1, PKP4, PLA2G4B, PLA2G4F, PLA2G6, PLAC8, PLAG1, PLCH2, PLCXD2, PLCXD3, PLEKHD1, PLEKHG4, PLIN1, PLIN5, PLK2, PMFBP1, PML, PMP2, PMS1, PNPLA2, PNPLA3, PODNL1, POFUT2, POLI, POLM, POLR1G, POLR3H, POMT1, POU3F1, POU6F1, POU6F2, PPARG, PPIB, PPIL6, PPIP5K1, PPIP5K2, PPM1D, PPP1R1C, PPP2R2C, PPP4R4, PPP6R2, PRAP1, PRCD, PRDM1, PRDM8, PREX2, PRF1, PRG2, PRKAR1B, PRKCQ, PRKD2, PRKRIP1, PROB1, PROX2, PRPF3, PRPH, PRR16, PRR22, PRSS12, PRSS27, PRTFDC1, PRXL2A, PSAT1, PSD, PSME3IP1, PTBP3, PTCHD4, PTGDR, PTK2B, PTPRD, PTX3, PWWP3B, PYCR1, PYHIN1, QTRT1, RAB17, RAB27B, RAB40A, RAB44, RABL2A, RABL2B, RAC3, RAET1E, RAP2A, RAPGEF3, RASAL3, RASEF, RASL11A, RBM28, RBM45, RBM5, RBP4, RBP5, RCN1, RD3, RECQL5, REELD1, REEP4, RELN, REN, RERGL, RETN, RFTN1, RFTN2, RFX3, RGCC, RGR, RGS1, RGS13, RGS22, RHBDF2, RHEX, RHOF, RHOH, RHOT2, RHPN1, RIC3, RINT1, RIPOR3, RNF112, RNF133, RNF157, RNF175, RNF212, RNF215, RNF32, RNFT2, ROPN1B, ROR2, ROS1, RPRML, RPS27L, RPS6KA2, RPS6KL1, RRP1, RSKR, RSPO3, RSPO4, RTEL1, RTN4RL1, RTP5, RUFY4, RUNDC3A, RUNX2, RXFP1, S100A12, S100A16, S100B, SAA1, SAA2, SACK1F, SAMD3, SAMHD1, SAP25, SAPCD1, SAPCD2, SAXO2, SAYSD1, SCD, SCGB1D2, SCLT1, SCML4, SCN1B, SCN2A, SCN3A, SCNN1A, SCNN1D, SCUBE1, SDF2L1, SDSL, SEC14L1, SEC14L5, SEC31B, SECISBP2, SELENOO, SEMA3A, SEMA3E, SEMA4F, SEMA4G, SEMA6C, SERPINB7, SERPINF2, SETD4, SETD6, SFI1, SFXN2, SGK2, SH2D1A, SH2D3A, SH3BGRL2, SH3KBP1, SH3TC1, SHC1, SHH, SHISA6, SHOC1, SHOX, SHROOM1, SIAE, SIGLEC1, SIGLEC7, SIGLEC8, SIGLEC9, SIT1, SLA, SLAMF1, SLAMF6, SLC10A4, SLC10A6, SLC11A1, SLC13A5, SLC16A3, SLC16A8, SLC17A3, SLC1A1, SLC23A1, SLC24A2, SLC25A14, SLC25A17, SLC25A27, SLC25A34, SLC25A37, SLC26A1, SLC26A5, SLC29A4, SLC2A14, SLC2A6, SLC30A7, SLC34A3, SLC35D4, SLC35F2, SLC35F4, SLC35G1, SLC38A11, SLC38A2, SLC38A5, SLC38A6, SLC38A9, SLC39A2, SLC46A3, SLC49A3, SLC4A3, SLC5A12, SLC5A6, SLC5A9, SLC60A1, SLC66A2, SLC6A20, SLC7A10, SLC7A11, SLC7A2, SLC7A6, SLC9A5, SLF1, SLITRK3, SLITRK4, SLITRK5, SLURP1, SLX1A, SLX4, SMDT1, SMIM3, SMIM5, SMKR1, SMPD3, SMPDL3B, SNAI1, SNAPC4, SNRNP70, SNX22, SOAT2, SP140, SP6, SPAG5, SPAG6, SPATC1, SPG7, SPHK1, SPIN2A, SPINK13, SPINK2, SPMAP2L, SPMIP1, SPN, SPOCD1, SPOCK2, SPPL2B, SPRY1, SPRY2, SPX, SRGAP2, SRMS, SRRM5, SRRT, SRSF2, STAB1, STARD3, STAT2, STAT4, STC1, STIL, STK17B, STK32B, STOML1, STON1, STOX1, STRADA, STRC, STRIP1, STX16, STX1B, STXBP2, STYXL1, SULT1E1, SUPV3L1, SWSAP1, SYCP2, SYCP2L, SYN2, SYN3, SYNE4, SYNGR3, SYT7, SYTL1, SYTL5, SZT2, TAF1C, TAFAZZIN, TBC1D10C, TBC1D2, TBC1D32, TBC1D8, TBX21, TCEAL1, TCEAL3, TCEAL4, TCIM, TCIRG1, TECPR1, TEDDM1, TEKT5, TELO2, TEPSIN, TESPA1, TEX22, TEX9, TF, TFAP2E, TFCP2L1, TFPI, THBS3, THBS4, THEM4, THEMIS, THOC1, TIGIT, TJP3, TK1, TLDC2, TLE2, TLE6, TM6SF2, TMC8, TMEM100, TMEM116, TMEM120B, TMEM132C, TMEM139, TMEM150B, TMEM151B, TMEM163, TMEM175, TMEM179, TMEM184A, TMEM196, TMEM200A, TMEM204, TMEM236, TMEM255B, TMEM44, TMEM45A, TMEM50B, TMEM54, TMEM82, TMEM86B, TMEM92, TMIGD3, TMPRSS5, TNFRSF10B, TNFRSF10C, TNFRSF13C, TNFRSF14, TNFRSF6B, TNMD, TNNC1, TOGARAM2, TOMM34, TOR2A, TOR4A, TPBG, TPPP3, TPSAB1, TPSD1, TPSG1, TRABD, TRAF3IP3, TRAF4, TRAPPC14, TRAT1, TREML2, TRIB2, TRIM14, TRIM22, TRIM46, TRIM54, TRIM58, TRIM73, TRIM74, TRMT44, TRMT9B, TRMU, TRPC4AP, TRPC5OS, TRPM6, TSPAN10, TSPAN6, TSSK3, TTC14, TTC21A, TTC22, TTLL13, TTLL2, TTLL3, TTPAL, TUBB1, TUBB4A, TUBGCP6, TULP1, TVP23A, TXK, TYK2, TYMP, UBA7, UBASH3A, UBL4B, UCN, UCP3, UGCG, ULBP2, ULK3, UNC13B, UNC13D, UNC5A, UNK, UPP1, USH1C, USP31, USP45, USP53, UTP15, UVSSA, VAMP1, VASH2, VCPKMT, VEPH1, VGLL2, VILL, VIP, VMO1, VMP1, VNN1, VNN2, VPS16, VPS9D1, VSTM5, VWCE, VXN, WARS2, WASHC1, WDR19, WDR37, WDR54, WDR55, WDR62, WDR97, WFDC2, WNT10B, WNT6, XG, XPNPEP3, XPO1, XRCC3, YIF1B, YJEFN3, ZAP70, ZAR1, ZBTB25, ZBTB46, ZCCHC12, ZCCHC8, ZDHHC1, ZDHHC14, ZDHHC6, ZFYVE27, ZGLP1, ZMAT3, ZMIZ2, ZNF101, ZNF112, ZNF200, ZNF211, ZNF217, ZNF22, ZNF224, ZNF251, ZNF266, ZNF273, ZNF276, ZNF300, ZNF311, ZNF326, ZNF335, ZNF385B, ZNF385D, ZNF419, ZNF431, ZNF433, ZNF44, ZNF442, ZNF503, ZNF518A, ZNF525, ZNF529, ZNF530, ZNF536, ZNF560, ZNF582, ZNF585A, ZNF606, ZNF608, ZNF662, ZNF69, ZNF7, ZNF700, ZNF726, ZNF736, ZNF75A, ZNF783, ZNF789, ZNF841, ZNG1F, ZRANB2, ZSWIM7, ZUP1, ZXDC
